Paper: PMC9502483
Gene lists read by software from the paper's tables and supplementary files (Rummagene). Names were converted to human gene symbols, whatever the organism studied; row order is not kept.

Column: ijms-23-10572.nxml--Biomarkers
Caption: been reported. Here, we describe some major biomarkers studied for AD diagnostics, summarized in **Table 1**  An overview of biomarkers with increased expression due to AD-related neuroinflammationTSPOYKL-40sTREM2VCAM-1ICAM-1GFAPMCP-1S100B
Genes (6): CCL2, CHI3L1, GFAP, ICAM1, S100B, TSPO
